Gene lists read by software from the paper's tables and supplementary files (Rummagene). Names were converted to human gene symbols, whatever the organism studied; row order is not kept.

Genes (1176): PFKP, ITGA1, SZT2, TF, CALCA, SLC12A6, MEIOB, PPARG, MTUS2, WIPI1, AQP7, CNOT7, KAT2B, ATP6V0C, ARHGAP25, AKR1C3, TSSK6, THOC2, IL17RB, SLPI, RALGPS1, FN1, ZP4, F7, TENM4, TAF7L, RGCC, SLC25A3, PTGR1, ATP1A1, RRM2B, IMPDH1, VAMP8, MEP1A, S1PR3, CCDC39, TRIM32, SELENON, BMP4, PDGFC, ECM2, TNKS2, CIAO1, TP73, AOPEP, PRKCB, PYCARD, CACNG4, ATP1B1, CD74, CHUK, CDKL4, LNX2, STMN1, SLCO1A2, KLHL1, PHF1, COPE, MNAT1, OR10Z1, MINK1, BRAT1, BBS7, RYR1, AXIN1, OLR1, XPC, SOX18, PRKACA, RNF8, NDUFB7, CD36, PSMD12, OPRD1, SIRT1, BHLHE40, HCLS1, OSR2, FLRT3, PLB1, WAS, THOC7, SEMA6D, ITGB1, EPC1, SMC1A, PSMF1, TMPRSS9, BTRC, FMR1, PSMB10, RAB13, GDF11, NUBP1, SMPD3, OPRM1, PRKAA1, FBP2, PGK2, FZD2, VPS4A, GCG, GABRD, CFHR1, RRS1, RARA, ANXA3, KLF9, KRT14, H2AB3, CHD7, HLA-DRB1, CTSV, ADIPOQ, MECP2, PLN, DYNC2LI1, ENKUR, CDA, PSMD1, BLOC1S2, RPS6KA3, ARHGEF16, THBS4, HLA-DQA2, TMEM170A, SHANK2, IL12A, RB1, CBX7, HTATIP2, SPX, RAB9A, SPTA1, SMARCE1, WNT5A, SNAP29, ZP3, IGHMBP2, CXCL11, THEM4, NUDT16L1, MED12, EFNB1, RAB3IP, ORC1, BBS4, RPL23, PLA2G10, PRRX1, MAP3K1, XKR8, FADD, MAPK3, IFT54, SYT3, ERLIN1, MCTS1, TP53BP2, DDX49, FASTKD5, SLC23A2, CASK, S100A9, WDR35, OR10H2, CCDC88B, DTNA, MAEA, ALKBH5, C1orf210, RAB15, SOX1, PIP4K2B, CNIH1, RPS24, UNC13A, SCN11A, CITED1, U2AF1L4, DDX54, KIF3A, CABP1, RAB11A, RND1, ESRRB, MVD, AGER, SPOCK3, STAT6, RANBP9, SORBS3, PEMT, KIT, CXCL14, EPS8L2, IP6K2, NRG1, RIMS1, SFRP2, MRPL11, GPX7, NRBP2, MEA1, IL1B, TRIM56, CALR, HOXA1, SEC61B, HDGFL3, F2R, PDGFA, CELA1, RNASE2, TEX261, MCM8, PDCD2, MAF, TRIM28, GATA6, MAPRE2, ATP2A2, GCLC, NISCH, KERA, LAMP1, SLC35B3, RNASE6, IL20, MAPK8IP1, HMOX1, AKIRIN2, LAMTOR5, CTLA4, MECOM, GNAI3, EP300, CSNK2A2, TNFRSF6B, POLA1, ADIPOR2, NEK7, KRT8, CARM1, GPR15LG, TNNT3, SLC11A2, PPFIA3, ENTR1, RELA, GABRA6, PIK3R3, WIPF3, MID2, TRPA1, FZD6, TMC8, JAGN1, TPPP3, PLA2G2F, LIG4, XRCC6, GGPS1, TAF9, PSMB7, SLC13A1, UBQLN1, SLC18A1, DOC2B, SYT1, XBP1, CD300C, GNG11, POP4, CSF3, IGL, EML4, RILPL2, NTHL1, S100A12, ABL1, NGFR, DERL1, AGT, PTN, CCNE1, MYO1B, IL18, BCL2L1, TAS2R38, MAP2K3, GNB2, PROKR2, GALR1, PRDX3, TNFSF8, UNC5D, KPTN, SPNS2, ACKR3, POLG, CTNNA1, MAP2K1, PAK1, RNF180, STK31, CERS6, AMER1, MIF, VAMP7, SLC24A2, SALL1, IMPA2, NF2, PROS1, SPTBN5, STAT2, KDM5A, SYNJ2BP, USP6NL, PSMB3, STYK1, IFNA7, SBK3, TRPM7, EPS8, SLC35A2, ACSL1, PSME3, TP63, COL1A2, DYRK3, FKBP7, ERMN, H3C13, A2ML1, ASIC1, TNKS, NOD2, CCT4, SEL1L, RECQL5, FBXW11, SPRY1, F2RL3, CDC16, RELN, BUB1B, CTNS, GBGT1, ADORA1, P2RX2, RAP1B, AVPR1B, KCNE5, PHRF1, GDF1, GABARAPL2, RNF40, SNAPIN, INVS, JHY, NDFIP1, FGF2, ALS2, CPLX3, MCM9, ZNF517, LYN, POM121, UQCRC1, CRY1, PTCH1, SLC9A1, NDUFAF2, DGKK, HDAC3, KDM6A, ANAPC11, TPM4, SYNPR, MYD88, PGAM5, LRIG2, DPM1, HRAS, STK3, IRS2, EEF1AKMT1, ARL6IP4, EDN3, SLC4A8, SNRPD2, TRIM27, SUN2, TOMM7, RPL10, SMARCA5, COL5A3, MBTPS2, HNRNPU, IL23A, TNFSF13, CTNNB1, STAT5A, NFKBID, ASS1, ACE, CFL1, MRPS24, SMARCC2, TNFSF18, UBQLN4, PRKAR2A, CCR7, KANSL2, APOB, H3C8, SNX4, RYR2, TLR4, WBP11, MICAL2, SRFBP1, PSMA1, UROC1, PHB2, AZGP1, NBN, RIPK3, DYNC1LI2, FMO3, ITGA4, TMBIM1, PRKCI, PIP4P2, LRRTM2, HLX, PRDM13, RGP1, ME3, DR1, ERAP1, SNAI2, CCL1, HSD17B4, PCDHB14, SIRT4, SLC6A18, SRPRB, TNF, CD79A, TMEM184A, GSK3B, PMS2, TWF2, ZFP36L1, PSMB11, CCL3, SOD1, METRN, NDUFA13, PLA2G4A, REST, ICMT, ESR2, SRC, SPTBN1, DCDC2, GTF3C1, PTPRA, KCNK4, CD80, TRABD2A, LGR6, ADCY1, TRIM39, ZNF830, URI1, RAPGEF2, SLC19A1, KCNA6, CTSH, TAF5, OTUD1, GNAT1, XPA, ADAMTS15, ARHGEF6, ARPC2, IDH1, PML, BMP6, PIGA, STAT3, AMPD3, SORT1, DENND1A, ZEB2, RAD51D, LRSAM1, GABRR2, GBA1, EGR1, AQP1, PLVAP, RAD9B, PRG3, FBLL1, PLXNB3, RAC1, ARRDC3, NUP107, RARB, NKX6-2, SEMA5A, CACNB4, TFB2M, CDC27, GNAS, B4GALT3, HLA-DRB4, ZWINT, ATP2B2, LASP1, PAX6, NAGA, RAB9B, IL27RA, CAPN10, OR11H2, TNFRSF10A, WRN, ACTN4, COL1A1, SLCO1C1, CCNA1, SEMA3E, PTEN, GFRA3, H4C13, SIX2, NR2F1, DAB2IP, RASGRP1, SYT17, WEE2, ITIH4, PSMC3, DMTN, ITGA8, RPA2, OR1E1, VNN2, PKD1L1, IFNG, HDAC9, PAX2, TSC1, CCL8, INPP5K, GTF3C4, NOS3, PIAS1, HDAC5, NECTIN1, IFNA14, SLC24A5, HDAC2, GCN1, GLP1R, HES1, GLUD2, MCM2, CACNB3, CTDSP1, MKKS, TGFB1I1, WNT5B, SLC17A5, FBXO11, VCL, NDUFS2, CDH11, LYPD5, GPSM2, OXT, PSMC6, POLR2C, DSN1, PAX1, KLHL14, MATN2, NCAPD3, SP8, CNOT4, XAB2, C1QTNF2, TPR, NMT2, WNT3, GTSE1, S100P, VAMP2, IRF1, STOML2, ABHD14B, KCTD17, ADRA1D, GJD4, FLT4, PPT2, BIRC3, TNIK, ORAI1, KCNK2, ABCA7, PFN1, RPS26, CTR9, MED13L, GPRC5B, PSMB5, ATP1A2, LDB1, GFER, KANSL1, VTI1B, OTUD3, RPH3A, CUBN, SLC7A7, SMAD4, NMT1, IDO1, EIF5A2, GPR37, C5AR1, PIK3R4, C1QBP, MTM1, HSP90AB1, PDE3A, SLC26A3, TMEM259, PKD1L3, PLA2G4F, KDR, COL11A2, PI3, THRA, MYOD1, HACE1, MAPK1, RSPO1, PHETA1, THOC3, ACSM5, PKD2, NKX2-2, BBC3, E2F7, PMCH, TRAF2, APOA5, CDK5R1, CLCN4, KIF2B, MAPK8IP3, SMPD1, KDM1A, HTRA2, PRMT7, NSMCE1, PTF1A, FOXI1, EXOSC7, BAD, FZD4, DNMBP, MCRS1, CXXC5, ATP6V0A1, GRIP2, GHR, CHORDC1, PPP4C, COX17, SYK, PCM1, FASN, ZNF207, LTB4R2, DOCK1, KL, CRABP2, CD1E, EDNRA, HLA-DRB3, FAS, LAMTOR4, ARL6, MESP1, OTOA, WNT2B, SLC5A7, VAX2, BAMBI, RPS4Y2, RIPK2, BPNT1, UBB, ANLN, RCHY1, POU4F1, ARC, SLC26A5, JMY, ARFGAP2, FBXO7, CHRD, PHLDB1, ATP1B3, ITGB7, DDX3X, RPS3, PIM2, NUBP2, CADM2, GLDN, DAB2, SNRPB, TGFBI, TGFB2, NEK3, RAB8A, POLR2L, COP1, PPP1R1B, MIB1, TULP3, TRAPPC4, F2RL1, SCARA3, IHH, NEK2, KCNG3, GHSR, RPS27A, MTDH, PMAIP1, SLC44A1, ESPN, SMURF2, MLC1, AANAT, SYCE2, FIS1, LPCAT4, LEPR, HTR2B, GAL, CHI3L1, CLPTM1, HERC6, PRKN, TPMT, GUCY2C, IL6, AP3B2, RABGEF1, ABHD1, CUX2, ARID3A, HDAC1, GADD45B, ANKRD2, FOXA2, VEZF1, PCDH1, PER1, KCNJ2, BCO2, RASA4, MRPL10, H4C11, SELE, ATG14, MAPK14, RXRB, LRRTM1, KCNH2, PLK2, PRKCD, ZNF268, ATM, ERCC3, ITGA9, CD40, SNAP47, FA2H, SLC35B4, CHID1, LARP1, IRF5, SPP1, ADA, TGS1, TRIM9, SOD3, PIK3R2, CAMK2D, SORD, SOHLH2, BLMH, AFG3L2, CDKL2, UBE2G2, MRPS35, KANK1, HSD17B12, SH3GLB1, IKZF3, HRH1, PXK, OR6C68, ADH5, RHOBTB3, MAP4, KCNK9, NOTCH2, ORC5, PPP3CA, PSMB9, KIRREL3, MAP3K4, SULT2A1, HACL1, ALOX12, HGD, NELFA, CALCR, CRIPTO, NTN1, NDUFS5, RMP64, SOX10, HBB, TNP1, THNSL1, PIWIL1, TRPM2, FLCN, PCYOX1, DDX4, IGFBP2, LATS2, SLC22A16, LLGL1, PARVA, XCL1, ALOX12B, RICTOR, CYP7B1, LRRC46, D2HGDH, LCK, CHCHD10, DGAT1, CPEB3, MFSD2A, KRT77, H1-5, PRKCE, SHC1, KLC4, CSNK1G2, SSR3, SPRED2, SERPINB1, ALOX5, AGO4, ERO1B, CALCOCO1, EZH2, VTN, HRG, GREM1, PSMA3, MPZL1, RBMX2, UQCRB, SHH, RFX6, PCSK5, ACER2, SLC6A8, ATP2C1, PSMD14, VPS4B, INTS6, MYH14, OR5AR1, RYR3, CDK5, ROR2, GNA12, CEP76, CSDC2, EDNRB, OFD1, IL17A, DSEL, GSTM1, WDR43, CR2, PDGFB, ANXA5, RTN3, SERPINB3, CRLF2, ERCC6L, MZB1, CXCL6, DGKA, RHEBL1, FBF1, TUBGCP4, MAPKAPK3, CATSPER1, CAPZB, DCAKD, NCK1, DLG1, HTR1A, MOV10L1, YBX2, PCNA, SOHLH1, ACSL3, SPICE1, ACACB, H4C1, CREB1, SEMA4B, AGRP, APP, SNX6, MTHFD1, PHF8, NFKBIB, GNAI2, EIF4EBP1, TSPO, SCN5A, ITGB4, RPH3AL, TRPC4, MPPE1, TLR2, TNFRSF12A, PPM1E, BAX, SCARB1, GCKR, RPLP2, PPIA, NTN4, SNX11, MAPK9, EIF3K, NSG2, NDC80, CYP4F11, ZFYVE26, ANGPT1, MSTN, BMP5, SNF8, NRTN, CCL5, MRPS31, LONP2, EGFR, INHBA, RXRA, IGFBP5, SARDH, GRIA2, PIK3R1, DLL1, CAPZA2, ADNP, CORO1A, KLHL27, NSD2, HOXA2, NCOA2, LRRK2, PSMD10, PSMA2, NUMB, CHRNA3, STMN2, COPS2, SINHCAF, SEC11C, ARF6, MKX, ACO2, KCNIP1, BNIP1, CST3, IL6R, ABCG8, CHSY1, RAN, CDC73, NDUFB2, GRHL2, RPE65, CSPG4, SHB, PRKRA, HSP90B1, MFF, BSG, SCN8A, TERF1, ITGAV, RFFL, SMAD3, TRAF6, NTRK2, AACS, GALNT16, TBC1D22B, SYCP3, TTBK2, SLC23A1, NEURL1B, MAP3K5, SLC5A8, OGN, RRM1, H3C7, SLC39A1, GPCPD1, LEP, CYP2U1, TPH2, FKBP5, WEE1, CCL4, ALK, ACOT13, DTWD2, IL18R1, SUPT4H1, HNRNPA2B1, HSPG2, SPAG16, GSTO1, HES5, TUBB4B, ZNF681, CSNK2B, ILK, POLD1, TPSB2, P2RY1, KHSRP, SIPA1L3, CACNA2D1, ARSB, COPB2, BCAR3, NCAPD2, PPP1R13B, DAG1, NDUFV1, GRIK2, TRIO, PSME1, IL4, EIF6, COG5, FCER1G, RANBP17, OTX1, KCNJ18, EPN2, DGCR8, SIRT2, HLA-DQB1, IQSEC3, SSTR2, HLA-G, GPAA1, CYP27B1, SERPINE2, TP53INP1, WNT1, CAV3, NRK, SKI, CDC42, ING2, AK1, NR4A2, WIPF1, SLC9A4, GDF15, IFI16, HLA-DMB, CASP8, SLC45A2, STX16, SOCS3, HIVEP3, INPP5F, PPFIBP1, DYDC2, UNC5C, ZFPM1, KCNJ14, KIFC1, B4GALT1, CEBPB, PAWR, SYNJ1, FLOT2, NOS1, AKAP5, LCP1, SLC26A8, CNIH3, SETX, PLXNA1, PSRC1, MAP2K7, RPAP1, SPINT1, RPL23A, MAT1A, MARCKS, CATSPER3, NDST1, RGS12, WDR74, IFNL1, ZNF280A, MAP2K6, SNRPD3, TNR, PFKFB1, CARD6, CLCN5, PITX2, ACAD11, CCL2, PLCZ1, UBA52, PDE1B, TMEM64, MFNG, SRSF2, ID2, BMP2, LIPT2, PPM1B, MTPN, CLDN3, NEDD4, FGF7, C6
Column: pone.0200003.s006.txt--Unnamed_125

Genes (1170): MUL1, LFNG, TAF1L, CAV3, BCKDHB, NOS3, ANO4, CFLAR, HNF1B, CDC37, RAP1GAP2, MYC, CACUL1, BCR, MDFIC, RNF185, KCTD17, PLEKHG4, HERC4, ATG4B, PLSCR5, PSMB10, ARG1, PARP16, ANGPTL3, H4C8, EDA, FUT3, FBXO32, GALNT7, FCN3, ADRA1D, NTRK2, PPARG, RANGAP1, DSP, LEF1, TJP1, HAX1, FERMT1, BRWD1, DHCR7, RBP7, PLA2R1, F2RL1, DUSP16, CCN2, HLA-DRB5, GGCX, PRSS58, UBE2E1, SLC25A19, THBS1, CCR2, TAF9B, PDPN, SNCA, TMEM225, MAPT, NDUFB8, PIK3CG, EIF4G1, AGTR1, PDGFC, CDK5, BAMBI, LTA, MME, IL22, IL31RA, PSMB4, PJA1, TSNARE1, RPP21, MCU, ARHGEF15, CHRNA7, LAX1, TBC1D10C, OPN5, USP33, ROCK1, WNT11, ZNF207, ROBO2, CRISP2, FRMD4A, ATF4, AP1S2, PSMD7, SIRT2, SETDB2, OR14A2, TADA3, RBBP8, HSF1, ALDOA, LIX1L, CD63, AIRE, PAK3, PLA2G1B, CDC20, ELMO2, LCK, COPS5, PPP3CC, CD81, TOPBP1, RBM17, PSMB3, PPP3CB, RAMP3, VEGFA, LILRB1, OR4C11, UCN2, GPR26, FGF10, FBXL7, GSTP1, EPAS1, PTGER4, HOXA11, LRRTM1, STAG1, GNB1, RTN4, C7, MDM2, COL4A6, HCN2, FN1, PREX1, IL4, INS, RIDA, SLC4A5, EXOSC2, DAXX, TRIM32, NBEA, SERPINE1, RAPGEF1, IHO1, RNF8, SLCO1C1, SEMA5A, PDE4D, DTNBP1, SAR1B, PTP4A2, CD79B, KIF2A, CACNA1S, LRRK2, G6PC1, OR2V2, PMPCB, ADAM15, INHBE, FBLL1, GRK4, ANKRD2, SVIP, ATG16L1, APEX1, SMS, SOX8, VPS4B, VAMP7, EIF5A2, PDCD6IP, SLC26A11, PELI1, PALM, RAB31, EXOC4, GCC2, PRKCQ, KARS1, EXT2, GJA1, RPF1, MRPL33, NUTF2, CALM3, PRKAG2, SEMA6C, SLC25A28, SHANK3, HCLS1, DDB2, TGFB2, FSHR, TNFSF15, ADRA2B, FXYD5, DVL2, RSAD2, PTP4A1, VIM, SNIP1, WIPF3, LEP, NOCT, HRH2, MAP3K7CL, ITIH6, PTGER3, ABCF2, PNPLA4, PTTG2, VSNL1, FLNA, PRKN, ATRX, GGT1, CLN6, BAX, BMPR2, CD86, HSD3B7, GPER1, IFT57, AHCY, GNA13, H6PD, USP21, MEIS2, GSK3A, SLCO1B3, ADH1C, CABYR, UMOD, PLCB2, TTLL6, WFDC3, ST8SIA4, GRHL2, APC2, RYK, HLA-G, TEFM, GLE1, BLOC1S6, DTX2, ACTN2, BRF2, PDGFA, HMGA2, TYMP, HDAC2, IRF1, GAB2, ENSA, TOMM20L, HRG, SIPA1L3, PDE4B, BAIAP2, CCK, MED12, CPLANE2, ACOX3, HAS2, RPA3, PINK1, ERBB3, MED22, PF4, IL36B, SPTBN2, NHP2, MMP16, CTSK, CACNA1D, IGBP1, RYR2, PGLYRP4, IL2, NASP, CLTC, MYL4, IFT52, PLCB3, CD44, FGF22, STX2, PGA4, TNIP2, PSMD11, CBLL1, IHH, PADI4, GAS6, TAF6, PDE6B, SERPINE2, NUP42, ANKRD1, GGTLC2, HNRNPC, TMF1, C4A, SEMA3C, ARRB1, SSTR3, LPCAT4, DUSP1, PIK3R2, C4BPA, MAP3K1, TP53, AGBL1, GABARAPL2, PIEZO2, CSF1R, ASB3, IL23A, GABBR1, GDAP1, KATNB1, USP10, IFNG, IFT140, ANK2, IFT70A, IRF6, DOC2A, PLK1, PHLPP1, IFT54, ZC4H2, IL13RA2, DDX3X, PPP1CA, FCN1, PPIAL4E, SUFU, HMOX1, IL4R, S100A2, SPRED1, KDM4E, CFHR1, MICB, BIRC3, ZC3H12A, CHST12, MMS22L, AXIN1, PIK3R3, ANAPC15, TNFAIP3, CAMK4, ILK, RPS27, DNAJC19, CD300A, ATP6V1G3, EPO, TINF2, PAK2, AVPR2, HLA-DQA2, TAF13, YWHAG, PROX1, NDRG4, SNRPD3, SF3B5, PSMD8, PACSIN2, FOXA3, ZAP70, MAPK8IP1, POT1, SYK, PRIMPOL, CHMP4A, ATP2C1, ATL2, DRD4, KRT16, NLRC5, SPG21, PRC1, STRA8, ST8SIA3, ENPEP, MATR3, DLL1, MAPK7, PRKCA, SEC61G, CIMAP2, PKD1L1, FZD6, KCNQ1, BBC3, RNF216, IGL, IFNA7, LGALS1, PAM, IFNK, MED16, CD3E, KIFC3, UQCRQ, RHOF, LHCGR, CD28, TAPBP, TDRD12, CD209, CSF1, TPRA1, KLK8, CRY2, CDKN2D, POSTN, IFIT1, ADGRL1, MDFI, RELA, STAB2, NEK2, SLC9A7, F2, XCL1, MAP2K5, CALM1, DDB1, NPM2, MSH2, FRMPD2, KCNS2, EDC4, MUC3B, TCF7, SEMG2, GCN1, MYADM, CDY2B, CCNB1, WNT3A, ATP5F1C, COL27A1, MYO1G, HRAS, MT1E, MDM4, H2BC1, DNAH7, NFX1, RPL18, EIF4H, HES5, HLA-DQB2, CDK1, INPP5F, PNOC, ARPC2, DDX59, CTSB, LCAT, UPRT, CELA1, SLC7A5, SLC25A1, CD9, MRPS9, SLC11A2, ATP1A2, SEC31A, GPAM, TBC1D1, SMARCB1, LATS1, LIG4, PKD2, SLIT2, RNF128, YES1, P2RX7, SLX4, FTO, PRKCD, FAM9A, TACSTD2, VDR, HIF1A, CST7, EGR3, PF4V1, HLTF, ELK4, IL33, RPL21, TTC8, SNX30, SHOX2, SSH2, RCVRN, SH3BP5L, RBM8A, ATP1A1, TPP1, OR4F17, L1CAM, FABP1, PDGFB, PES1, GNGT1, MTM1, STK38, NCOA3, APOB, MAP2K6, DYNLL1, MED1, NFE2L1, WNT10B, FAT1, SNX18, PLAU, PSMD6, PAFAH1B1, MAP2K1, HPGDS, CAMK2G, LRP8, SLC6A14, BUB3, IL1A, UBA52, CLIC4, MIB2, DDX39B, ELFN2, CDC7, RNF40, LTK, HASPIN, SYCP2, CFL1, FGF14, MICA, STXBP5L, DDR1, EPHA4, CTNNB1, BTG1, STX6, MASTL, GRIA2, NR1H4, TRPM6, GSTM3, LAT, WRAP53, ADM, GEMIN5, SLC29A4, ITGA6, RASSF7, KAT2B, SPRR1A, PCDH17, TNFAIP1, ATP7A, TSSK1B, ACRBP, ITPR3, TNFRSF10B, FGF18, LRRC4C, DLGAP1, TRPM4, TARBP2, TCP1, OR1Q1, MRM3, ABR, CPT1A, CACNG8, EIF2AK3, DNM3, PIP4K2A, HMGCS1, TUBGCP2, DYNC2H1, SLC24A1, KIF14, MGARP, TBX1, YBX1, SCARB1, SLC36A4, RFC1, CARD11, EDN1, GLI2, TSC1, KAT6A, AQP6, UBE2V1, SPTBN4, KCNAB1, WDR4, ERAP1, SYN1, UBR2, SRC, DSC2, HDGFL3, SRI, TSGA10, PROK2, SERINC3, FAF1, HFE, NUPR1, XRN2, IZUMO1R, FGFR4, IFNA10, SEZ6, PRKAG1, PITX2, GUCA1C, TIMP2, TPH1, PSMD5, CENPF, ALK, GJC2, SIK1, PMS2, CASP3, FBLIM1, MYO1B, WNT9B, NUP153, FGF9, ANXA1, CXCL16, RECQL, DYNAP, ADAMTS4, YARS2, ALAD, SLMAP, GSTM1, OR10H1, CEL, FOLR1, DBNL, ENTPD4, ADA, SORL1, SRGN, PTPN1, IL1RAPL1, CEBPB, FGF2, ESR1, CNTN1, NUP155, CALCA, RPS6KA1, F7, CCL18, GOLGA3, PPP1R13L, HMGB3, ITGAV, TXNRD2, RPS25, SDC1, HOXA7, NEU1, LGALS12, YWHAB, FGF5, XIAP, SYCP1, SH3PXD2B, MIF, HES1, NRARP, EQTN, MED21, DCX, PRKDC, PKLR, C4B, HLA-DRB3, JUND, CAPN10, RAB11B, JAK2, EPHA1, UQCC3, PVALB, PXN, FAM3B, EXOC1, CD14, UBE2R2, NADK, NOX4, ABCB6, TWIST1, EMD, CACNB4, NSFL1C, CTBS, GOLGA5, OR13F1, B3GNT2, POLG2, TCAP, MEF2C, TRIM5, MAPKAPK2, DRD3, RAD1, GNG12, PAWR, AP1S3, GFM2, MIER1, SOBP, CYP2C19, BPNT2, NCOA2, PDE6C, FBLN2, CCT5, PSMD10, POLDIP3, TUBG1, TNKS, ATP6V0D1, MAPRE3, SLC52A3, MCM3, ALOX15B, PYCARD, SLC7A11, WNT6, ATP2B1, CASP9, PDE2A, CXCL1, SFN, SERPINF1, IL6, BUB1B, PRX, TAF3, PNN, BNC1, PRKACA, MAFB, SYNDIG1, NDUFB10, APOE, PTAFR, KDF1, NRP1, TRIM37, ZFPM1, LYN, IL12B, FUT8, HNRNPK, CDK5R1, DUSP12, RAB41, TNFSF14, PIP5K1A, SLC18A1, KRTAP21-3, CYP2C18, ERMP1, APOD, WIPI1, CAV1, CEP135, HIPK2, SHISA5, ADCYAP1, SH3BP4, CRYAB, GAD1, IFT122, GHSR, RPL37A, GABRD, PRKAA2, TEX14, CA2, TPR, SLC8A3, SPTAN1, CLINT1, POLR2J, RIPK1, GCNT2, RANBP9, TIAM1, CATSPER3, PPT1, TRAM2, CDC42, KCNIP2, POLA1, TNPO2, CALM2, MAP6D1, NOTCH1, GNB3, IQGAP3, ACOXL, ATP5MK, CD200R1, RAE1, KLF13, ARX, AKT1, GCG, KLC1, UCP1, RHO, ATP6V1B1, TERF1, NR2E1, NME2, MTF1, BECN1, USP2, KCNN4, FFAR1, DPH7, POP7, MLYCD, XPO5, NRXN1, POLR2J3, TSPO, MAPK9, LMNB2, MKS1, SLC33A2, SNX27, NHS, GJC1, APAF1, GLS2, CETN3, KDM5B, BBS7, HENMT1, UCHL1, CFL2, TLR3, CCL24, AGMO, GPR55, KCNAB2, DMPK, NUDT16, CYP11B2, KIF3B, ATP11B, DMAC2L, MTIF3, NGF, NFKBIA, FGFR1, TRPM1, HSPBP1, PFKM, CD274, CD55, H3C7, RNF146, SGSM2, PPP4C, NDE1, KDM1A, CCNB1IP1, DLG4, BSX, TIMM50, C6orf15, SLIT3, IRAK2, PARD6G, SF3B3, CORO1A, NAP1L2, CLDN18, NUMA1, GPD1L, SMAD7, NDUFS6, STYK1, ARHGAP8, ARSB, TSG101, LEPR, NIPBL, LAMTOR1, GALNT2, PLA1A, HP1BP3, NDUFB6, HOXD13, IL21, EMX1, TLL2, LAMC1, CORO1B, H2BC13, PSAP, SLC9C2, SULT1C4, PLN, CNOT3, H4C16, TCF7L2, LCN1, CTBP1, ARPC3, NDUFS1, ARID1A, JMY, ETV2, CHMP2B, CEP63, TBC1D4, MTHFD1L, GABBR2, GPC1, PEX3, MBD2, OVOL2, LMCD1, SLC26A9, ST6GALNAC3, ABCC8, SLC26A7, RARB, PSME2, SUB1, RHOU, MTA1, DCN, NSUN2, KCNC1, MMP21, TGFBR1, KMT2E, PIGW, TDRD7, DCSTAMP, CPD, SYT11, SRF, ABHD2, TOMM7, CNTFR, CDK4, SAA1, B9D1, TUT1, TRADD, IKBKG, DDX46, DAB2, PSME4, IGF1, H4C4, EMC4, WRAP73, MRPL4, TNFRSF17, SNRNP35, NDUFS2, CTHRC1, DYRK1A, DSCAM, KPNA5, CRHR1, SLC25A21, SDHA, STXBP2, ITGB1BP1, C5AR1, THEM5, FOXP3, HAO1, OR1A2, SLC28A3, AGTR2, SEC23B, NAIP, BDH2, SMAD3, WHAMM, ALDH3A1, CNTN6, GRIN1, HDAC8, U2AF2, PDPK1, CNOT2, SLC12A2, KCNC2, MID2, CD8B, SMAP1, RNASEH1, ITPR1, WNT2, MACF1, ADORA1, TRIP6, KIF7, DHFR2, PPY, RGS3, CNTN2, ALX1, PLA2G4D, KCNA7, ACOX1, ABL1, NHERF1, PLD1, ACSL1, CNTF, ZNF530, NR4A3, MAPK8IP3, TMEM165, CD36, CD34, FMR1, DIAPH3, SNRPC, KIR3DS1, SCD5, MYO1C, CCL19, SRGAP3, GH1, RAD51B, NR2E3, MRPL39, CLIC3, OR1L8, VTI1A, BGLAP, AARS2, DRGX, GRB10, MAP3K20, PGAM1, PIK3R1, CDC73, THY1, PAQR6, CALML6, AKT1S1, PMEPA1, PPP3R1, RASGRP4, PSMC1, GATA3, AKT2, TRIM16, CEP41, SLC25A14, SOCS4, PTEN, CHRDL1, PIK3C2A, EPB41L5, SFRP2, CRH, ENO3, SKI, AJUBA, DNAI1, ELOB, DAPK3, GRB7, VAV1, CNOT10, PSMD13, TBC1D19, FGFBP1, PLA2G4B, THRAP3, AIF1L, TWF2, TOMM40L, AQP11, DUSP2, TNFSF4, CNOT4, PIK3CA, MYD88, VPS28, PPIF, PSEN1, NCR3, KLF10, SMC5, POLD1, GUCY1A1, F2R, LRP5, FADS2, SFRP1, PSMB7, SEMA3D, BAD, ACOT12, SYT7, SMPD2, METTL1, ADCY8, PTK2, OR1E2, PYDC2, MYB, ACTG1, PSMB5, ARF6, HDAC1, KISS1, MSGN1, ACOT4, STX1A, MINK1, RPS7, SEC23A, WT1, H4C1, LRP10, RASAL1, SSTR1, SIRPG, DNAH3, CCDC40, SHISA9, EME2, SLC43A2, NCS1, CNGA4, PRKAR2B, RXFP2, CHRNA6
Column: pone.0200003.s006.txt--Unnamed_126

Genes (1155): MAPRE3, CREB3, FKBP10, ZBTB1, ETV2, PRL, GABRG2, BMPR1B, DDX11, ANKRD6, ITPKB, TNC, BAZ2A, APEX1, ATOH1, MICALL2, PPARGC1B, PSMD6, PIGR, NTRK3, MTM1, KCNC1, CABIN1, OTOF, HMGB2, FSTL3, TJP1, STING1, MTDH, HHEX, RAP2C, RAB29, TPR, UCP2, CACNA1E, FYN, MAPK1, TESC, THRA, FKTN, TBL1X, CCND1, SYNPO2, PPP2R5B, ZC3H12A, GABRA3, ALG8, GATA1, RAB11A, DLX5, CYP1B1, DNMT1, SRPK1, ASIP, PRKDC, TRIM35, EZR, SPRY4, CXCR3, PCBP2, SET, PTPRA, DDX1, VAV1, CNTN2, KDM5A, RBMX2, SMARCE1, CNNM4, TFCP2L1, TIMM44, PELO, MED25, TFF1, ACP5, SLC4A5, KIRREL3, PPIE, FXYD1, PTMS, PCCA, KDR, SLC22A4, CPB2, INHBB, PLK1, SYT17, ACSL3, VEGFA, GRIK4, RPS14, PRKAR1A, PLBD1, SDCBP, BCL2L11, ASNS, STXBP3, RPN1, CALCOCO1, MESP1, ANO9, TAS1R2, HPCA, AXL, F13A1, KCNH3, CATSPERE, BMP7, GATA2, LSM1, HSPA2, THOC5, ARF4, MAPKAPK5, GPC1, HLA-DRB1, TRAF6, PSRC1, DCTN3, VDAC2, HTR1A, ELF1, PPIL2, PCP4, MTHFD1, HTR2B, HSF1, PLCB1, USP21, TRIM64B, PSMB6, TGFBR1, ANXA1, PKM, PCDHA5, ADIPOR1, CTSL, SLC17A7, PM20D1, PHF5A, ILK, SRF, LRP1, CATSPER3, CTTN, SQOR, WNT7A, ATG13, PLAAT3, WHRN, COL1A1, RAD51D, LCE1D, CACTIN, AKT3, TOB1, SPRY2, PTPRF, ACACB, PI4KB, PTGES2, GRN, NFE2, FAM20B, CEP44, WAPL, GRAP, MEPCE, RIPOR2, MOS, ZRANB3, FMOD, ERLEC1, TRIM37, KCNA10, MIOS, GAB2, ITGA2, SUPT5H, OR5M3, HPS4, PSMC2, MYH6, WFDC3, GSTM3, CCNB1, SERPINF1, KIF21A, TRPV3, COX6A2, PDE6H, RPS21, GREM1, PPY, SLC11A2, KAT2B, PPP1R1B, TRIM13, PF4V1, SDF4, UBQLN1, ANKRD2, SMPD3, PITX2, MAP3K5, RAD17, ARPP21, ACER1, MICAL2, TSPY3, CASK, KCNQ1, SPRR3, AP2B1, TPCN1, WNT1, CRIP1, PPP1R1C, DYNC1LI1, IL10, PIAS2, PRKN, SLCO1C1, SLC35H1, TBC1D5, AP1S1, SEMA4F, CACNA2D1, SOX17, LRRK2, PVR, DVL2, TSPO, ITGA4, FN1, MAP3K13, HIPK1, GDI1, CARTPT, IRS1, TNFRSF1A, GIGYF2, PRPF31, CITED2, MAD2L1, CRHR2, EXOSC3, FGF19, BCL11B, ANXA6, PIK3CD, ITGB1BP2, IFT140, FFAR2, ETFDH, SNAI1, CD226, KCNB1, GABBR1, ROBO2, SCN5A, TIMP3, ZDHHC3, PAFAH1B2, FA2H, ARSB, TGFB2, SERPINB4, MAPK8IP1, IL12A, NDUFA10, EXTL1, TNFRSF12A, PRKACA, SLC12A7, ITGB3, NISCH, ADAMTS12, PTTG1, SPTBN4, P2RY1, MED14, FBXO31, MST1R, KCNQ5, GYS2, MCCC1, OSBPL5, SYDE1, TSEN34, SRSF2, ASIC4, CD2AP, CD40LG, TIAM1, OR51F2, KLHL10, TNFRSF4, FMN2, REN, C1QTNF3, DAZL, SSTR5, RGN, EPB41L1, PDE3B, EGF, RAPGEF3, TSSK4, PREB, BBS9, FAM9C, GAMT, LRAT, DLAT, CPEB4, LTBR, BSPRY, CD6, SENP1, CD59, AEBP2, CCL19, MIS18BP1, MAPK14, NCOR1, CCND3, NAGS, WDR1, CDC14A, CXCL8, RAD9A, HNMT, KLF4, LBX1, GRIN2C, TMOD1, NAPSA, DDC, PRDM4, IL38, MMP12, CREB1, LY6D, CCR4, MSN, RAC1, NUP93, DCTN5, RGS6, GPD1, ECE1, MDFI, IL6, MAFB, BST2, PLA2G2D, HEPHL1, PCYOX1L, AEBP1, IFNG, PSMD11, WNT3, SNCA, IL1B, MARVELD2, SYN3, ACOX2, SULT1C2, FASTKD2, YWHAB, FHL1, RHOA, SLC39A1, NFKBIA, NALCN, ATG4C, TRPM3, PDE8B, OR1D4, MEN1, SLC30A8, HDAC3, CNTF, AIP, SMAD1, LAMTOR5, CCNH, SLBP, C1GALT1, DUOXA2, ATP2A1, GSTP1, IGF1R, LRPAP1, SELENON, AMOTL1, CAT, CEBPA, TAF9B, ARFGEF3, RAB35, TMEM131L, DVL1, ERCC6, GNMT, NME2, MAP2K1, NGDN, CD9, NR2C2, ATP5PO, PLA2G4F, KDM5B, CD81, NR5A1, MICALL1, SLC15A1, FGF10, GNG3, PDE1B, PARK7, CFAP184, TLR9, ACKR3, PNPLA3, SPG11, SCARB2, SNF8, CACNA2D4, RTP4, GIT2, TBL1XR1, SHPRH, ASS1, TICAM2, RPL28, LRRC4, GLUL, ATP6V0C, FES, CCNC, TOP3A, PMPCB, THBS3, TGM3, MYL3, HUS1, CNTNAP4, CYP19A1, WLS, RPS27A, EDAR, PSMD1, CETN2, HELT, NUP133, DEFB103B, NUP210, EPAS1, SYT1, DEFB130A, SYT11, ACSL5, CYP7B1, LDLR, ADCY6, QSOX1, PATE4, E2F4, MSX2, THBS2, CELF3, GPHA2, AKAP7, MMRN1, APOE, HSPA1A, GTF2A1, ICOSLG, NKX3-2, TGFB3, GIP, TYR, OR1N2, IFITM5, U2AF2, RPS7, CNOT6, TUBB2B, MIF, RPS27, LOXL1, MCM4, RFLNB, LSM11, RDX, CDK5RAP3, CLINT1, HMGCR, STK4, SOX12, GMFB, C5AR1, KRTAP5-9, CTNNB1, NFATC2, SRC, HNF4A, PRKCA, SHMT1, P2RY13, IFT74, NOS1, TCFL5, ALOX12, LFNG, SERINC1, PLXND1, TERT, CST6, ADA2, PLA2G6, SWAP70, KLHL20, DNAJA3, KAT2A, SPATA31A1, DLG4, GOLGA3, ZNF331, GATA3, TFAP2B, COCH, VEGFD, SPA17, TLR3, SLC6A4, PTPN2, SV2A, GLRX, NCS1, GPC2, TBR1, MED31, CD63, EPHA7, NCR3, AZU1, RHOXF1, TBX4, ACVRL1, SFN, MFGE8, LTBP2, GADD45GIP1, SLC6A9, NOG, PPP5C, IRF7, SLC39A8, GPS2, CCL3, GRIN1, AKAP5, GNGT2, SYK, EHD1, MICB, NCOA6, HCRT, MBTPS1, SOCS6, TAS2R5, PBLD, STRIP1, HLA-DRB5, AKT1, P2RY6, BBOF1, KITLG, TAB1, PRKAA1, ACOT9, CTHRC1, PPP1R15A, KCNK7, PRKCE, UBE2V1, MYH14, POSTN, SHARPIN, HYOU1, C1R, HLA-DMB, F2, MAP7, XCL2, TRIB1, BTK, STK40, AGO3, FRG1, HTR3B, MYOG, PPARGC1A, TRIM39, SERINC3, SMAD4, CCT5, POLE4, CD28, ARHGEF2, DARS2, CAMK2G, GSDMD, CYP7A1, TAF9, NET1, RNF5, EBI3, KLC4, GSK3A, PSEN1, GSK3B, PROZ, CD58, BECN1, TPH1, UGDH, DHX37, CNR2, FH, GALR1, H1-2, IST1, CXXC4, CD46, FLCN, ATP5F1D, ABCE1, DAPK1, TLN1, CHDH, ZNF280B, PGAM4, CIB1, ILDR2, IL18, CALR3, IFIT1, MILR1, HELZ2, DPY30, ACTN1, MUC3A, CDH23, RHO, ENTPD4, SFRP1, ADCY1, TEX38, PLEK, POM121C, AURKA, NUP210L, YES1, PSMC6, GLI3, HBEGF, APP, FXYD2, POLD2, GATA6, PRMT2, HOXA5, CHMP7, RNF217, ACY3, POU2F1, SMPD4, EPHB1, MRPL36, THBS1, OR2T27, TECPR1, ATF1, MAS1, DERL1, RNF180, CASP9, DTX1, RNF114, FOXF1, SFTPD, PAXIP1, CREM, TLR7, SMO, EDN3, CHCHD1, FCF1, CLTA, HKDC1, RAE1, PFKL, CPEB3, CACNA1G, PGAM2, PSMD12, ARFGEF2, SHANK1, MBOAT2, NME1, MED26, ADAM8, LMX1A, CAV1, SLC13A1, DOCK1, PRELID3A, RNF169, SUPT6H, XRN2, STRA6, EIF3G, HEXIM2, PPP3R1, GCG, PSG6, CREG1, KCNJ12, CPEB1, MYO3A, PRPF19, TNFAIP3, TGFBR2, PLCB3, RAB7B, JAK2, GMNN, ABCD2, USP10, PON1, CSNK1A1, BCL10, CHUK, PAIP2, PDE6A, PKD2, RAB8A, LMOD2, ELP2, MDM4, GABRA1, TOP6BL, UBE2R2, MAP1LC3B, PRPF38B, NCOA2, YARS2, CUL1, FBXO45, TMED10, RLIM, IL4, SOX18, CDK1, TNNI3, NLGN1, PRDM14, RXFP1, ITGB1, USP36, ADRA2A, USH1G, SPTBN2, CD84, MYLK3, TCIM, GSN, KLF15, INPP5E, FRS2, IFNA16, SNTG2, SYT4, FADS6, ADGRG1, ZNRF3, CENPU, DHFR2, C2CD4B, ULBP2, HP, DEFB118, VPS37C, DHX36, RNF25, ATP6V1B2, FXYD3, CYP2A6, PML, IFT57, NPR1, DGUOK, PPID, PPP1R9B, USP19, FAM76A, UBE2V2, NEK1, PAPSS1, TRPM2, GPER1, NOS1AP, RAB3GAP2, KCNQ4, TCP1, BECN2, NCAPH2, CASP3, VANGL2, UBE2B, MYCN, ZMYND8, PPP1CC, PEAK3, RHBG, AMIGO1, CYP27B1, PSMA8, NDUFB4, MAPKAPK3, EYA3, CCND2, CDK9, CRYGB, INIP, UBC, CHMP1A, SLC30A2, TEX261, POLR3B, BGLAP, STXBP2, KRT33A, H3C10, ABI2, RBBP4, SRPK2, TPX2, H3C12, HFE, RAB10, TMPRSS5, FOXH1, IMMT, TBX1, ATP6V1E2, DRD4, STMN4, SFPQ, CHMP4A, CCN1, GLIS2, CCL8, CAMK2A, CDH17, RBFOX1, LRRTM2, GNB1, PSME1, LCK, SLC6A1, KCNA5, WNT3A, MAP4, FOXJ1, MRGPRX2, NFATC4, FGD2, DLL1, ANKS4B, ICOS, SORL1, TRPM4, CLN3, UGT1A8, CALM1, CTNNA1, SYTL4, ELN, CDC25C, SIAH1, ARRB1, HADHA, CD74, ACADL, SNRPG, SSC5D, BCAR1, SLFN5, PEX7, KCTD21, SLC34A1, FGF23, HLA-DRB4, SHH, KCNAB1, PKD1, SERPINE3, CCBE1, BIRC2, PLK5, SOX11, WNT4, PSMB7, LAMC1, PC, SSX2IP, FOXO4, DENND5B, STAP1, MAP4K1, EDN1, NDUFS6, SMAD3, SNRPE, MCTS1, SFRP2, TEX101, KARS1, ACY1, SLCO1B1, DAPK3, ESCO1, TRIM8, FOXE3, NLRP5, PLAGL2, SEMA7A, EIF2AK3, RBPJ, COL15A1, NODAL, GCH1, CFL1, VIM, TBK1, TFDP1, SNRPB2, EVL, S1PR3, GHRHR, C4A, FXYD4, F9, OXT, RARG, SLC13A4, PCYOX1, TXK, BIRC3, WNT5A, PCDHB6, GGPS1, BCL2L1, TRPC6, CRHBP, TIPIN, CORO2B, FGFR2, CD34, COL9A3, CHRM1, PPCS, RIPK1, RAPGEF1, EIF2AK1, CX3CR1, ST8SIA2, EP300, MAD2L2, H2BC5, ABCA3, P2RX7, PTH, TEX15, IGF2, ARHGAP15, PLA2G1B, FZR1, GAD2, BCAS3, TNR, CCL5, GCNT1, ARPC3, WASHC5, B2M, SERGEF, OR4A47, SOX4, HMGB1, PRELID2, SYT8, PIK3CA, FOXA2, MYO16, CNOT1, KIF25, OR10A4, LMTK3, ZFYVE27, GRAP2, TTC19, UBE2C, CPNE6, LIAS, PCDHAC2, YPEL4, RNF185, SART1, SLC27A2, ZIC1, ATP8B1, PIK3C2G, PSMB5, PMEL, SLC6A12, ZNF675, HAMP, TSKS, MECP2, ILF3, FBXO5, FBXW7, FGF2, HMGA2, GRIN2B, ITK, NLRP6, NSUN3, NRIP1, HDAC2, CAPNS1, IDO2, CSRP3, PUM1, TBX5, WASF3, ADGRB3, BRCA2, RET, SPTLC2, ATP7B, MUC17, ALDH3A2, COX11, LGALS9, PLXNB3, CALM2, SCN3B, OLAH, PSMC1, OR7C2, DRD1, SGK1, TIPARP, POLG2, NFAT5, DNAH10, SSX2B, NOL9, FASLG, IGFBP5, INPP5D, GALNT18, BAX, MYO6, RANGRF, BBS1, MAPK15, TNF, RPS6KA3, IL18R1, IL36RN, MRPL27, CAMK2D, CDKN1A, ANP32B, EGFR, TKTL1, NUTF2, ETV1, BCL2, PDXK, MYADM, CKB, PREPL, IGF1, IFNA8, ATP1B1, VAX2, TERB1, HTRA1, H4C11, ING1, HTR2A, PTK2, SLC30A9, HTR7, ABCB6, LYN, HPN, DDR1, DCC, ABHD10, BHLHA15, METTL6, KLK6, SBNO2, PHYH, GLI1, ALAD, CLOCK, CYP1A1, RAD51, NCAPG, PMAIP1, PER2, SLC39A9, PHACTR3, PIK3CB, SPTBN5, GNAS, RPF1, DCUN1D4, CYSLTR1, SLC25A42, SPTA1, B4GALT1, GEN1, TLR4, RRM2B, XDH, KANSL2, PPP6C, SEC24C, PSMA7, HTR1B, BATF2, SPRY1, RPS26
Column: pone.0200003.s006.txt--Unnamed_127

Paper: PMC6049916 (part 46 of 145)
